Paper: PMC11436359
Gene lists read by software from the paper's tables and supplementary files (Rummagene). Names were converted to human gene symbols, whatever the organism studied; row order is not kept.

Column: 41375_2024_2350_MOESM3_ESM.docx-4-Potential_targets
Genes (20): DLC1, FRMD4B, STARD8, OTOF, SETBP1, CGN, LBH, CD93, CD79B, HPSE2, ADRA2A, NEURL1B, MMRN1, ITGA9, CACNB1, TIAM1, SYTL4, PRKCH, ZNF157, SV2A
